Paper: PMC12719684
Source: Rummagene, which extracts columns of genes from supplementary tables. Genes are given as human symbols even where the study used another organism, and not in the table's order.

Column: mmc2.xlsx-Suppl_Table_8-Supplementary_Table_8_Differentially_expressed_genes_in_HAMs_of_no-T2D_controls_1_day_p_i_with_M_tb
Genes (163): ACOD1, ADAMTS1, ADAMTS15, ADCY1, ADORA1, ADORA3, ADRB2, AIM2, AMIGO3, AMT, ANGPT4, ANKRD22, ANXA3, APLN, APOBEC3A, APOL3, APOL4, BATF2, C16orf46, C1R, C1S, C4A, CALHM6, CCL1, CCL13, CCL14, CCL15, CCL17, CCL2, CCL3L1, CCL4, CCL4L2, CCL8, CD69, CEACAM3, CH25H, CIITA, CMPK2, CTRC, CXCL10, CXCL11, CXCL9, CYP27B1, DDX60, DHX58, ECSCR, EPSTI1, ETV7, EXOC3L1, FBLIM1, FBXO40, FBXO6, FCER1A, FCRL6, FNDC5, FPR2, GAPT, GBP1, GBP2, GBP4, GBP5, GBP7, GCH1, GIMAP8, GMPR, GOLGA6D, H2AC19, HAMP, HAPLN3, HELZ2, HERC5, HERC6, HESX1, HS3ST3B1, IDO1, IFI35, IFI44, IFI44L, IFIH1, IFIT1, IFIT2, IFIT3, IFITM1, IFITM3, IFNG, IL15, IL15RA, IL27, IRF7, ISG15, ISG20, ITIH4, ITK, JAK3, JAML, KLF1, LAP3, MCOLN2, MEFV, MERTK, MRO, MX1, MX2, NCF1, NEURL3, NEXN, NLRC5, NNMT, NT5C3A, OAS2, OAS3, OR2A4, OR2I1, PARP9, PCSK9, PDGFRL, PLEKHA4, PPAN-P2RY11, PROB1, PRR15, PSMB9, PSTPIP2, RCAN2, RIGI, RSAD2, RSPO3, RTP4, RUMY4, SAMD9L, SAPCD1, SCN4B, SECTM1, SELENOP, SGIP1, SIGLEC1, SIK1, SLAMF7, SLC40A1, SP110, STAP1, STAT1, STIMATE-MUSTN1, STON1, TAP1, TLCD4, TMEM150C, TMEM171, TMEM37, TNFAIP6, TNFRSF6B, TNFSF10, TNFSF13B, TRIL, TRIM22, TRIM31, UBD, URGCP-MRPS24, USP18, VAMP5, WARS1, XAF1, XIRP1, ZBP1

Column: mmc2.xlsx-Suppl_Table_8-Unnamed_3
Genes (163): ACOD1, ADAMTS1, ADAMTS15, ADCY1, ADORA1, ADORA3, ADRB2, AIM2, AMIGO3, AMT, ANGPT4, ANKRD22, ANXA3, APLN, APOBEC3A, APOL3, APOL4, BATF2, C16orf46, C1R, C1S, C4A, CALHM6, CCL1, CCL13, CCL14, CCL15, CCL17, CCL2, CCL3L3, CCL4, CCL4L2, CCL8, CD69, CEACAM3, CH25H, CIITA, CMPK2, CTRC, CXCL10, CXCL11, CXCL9, CYP27B1, DDX60, DHX58, ECSCR, EPSTI1, ETV7, EXOC3L1, FBLIM1, FBXO40, FBXO6, FCER1A, FCRL6, FNDC5, FPR2, GAPT, GBP1, GBP2, GBP4, GBP5, GBP7, GCH1, GIMAP8, GMPR, GOLGA6D, HAMP, HAPLN3, HELZ2, HERC5, HERC6, HESX1, HS3ST3B1, IDO1, IFI35, IFI44, IFI44L, IFIH1, IFIT1, IFIT2, IFIT3, IFITM1, IFITM3, IFNG, IL15, IL15RA, IL27, IRF7, ISG15, ISG20, ITIH4, ITK, JAK3, JAML, KLF1, LAP3, LOC102724560, MCOLN2, MEFV, MERTK, MRO, MX1, MX2, NCF1, NEURL3, NEXN, NLRC5, NNMT, NT5C3A, OAS2, OAS3, OR2A4, OR2I1, PARP9, PCSK9, PDGFRL, PLEKHA4, PPAN-P2RY11, PROB1, PRR15, PSMB9, PSTPIP2, RCAN2, RIGI, RSAD2, RSPO3, RTP4, RUMY4, SAMD9L, SAPCD1, SCN4B, SECTM1, SELENOP, SGIP1, SIGLEC1, SIK1, SLAMF7, SLC40A1, SP110, STAP1, STAT1, STIMATE-MUSTN1, STON1, TAP1, TLCD4, TMEM150C, TMEM171, TMEM37, TNFAIP6, TNFRSF6B, TNFSF10, TNFSF13B, TRIL, TRIM22, TRIM31, UBD, URGCP-MRPS24, USP18, VAMP5, WARS1, XAF1, XIRP1, ZBP1

Column: mmc2.xlsx-Suppl_Table_9-Unnamed_3
Genes (14): CCL8, COMMD3-BMI1, CXCL10, CXCL11, CXCL9, ETV7, GBP4, GBP5, H4C12, HAPLN3, IFIT1, KIAA0408, PPAN-P2RY11, TBCE

Column: mmc2.xlsx-Suppl_Table_10-Supplementary_Table_10_Differentially_expressed_genes_in_HAMs_of_no-T2D_controls_3_days_p_i_with_M_tb
Genes (188): ADA, ADAM8, ADM, AGRN, AIM2, ALOX15B, ANGPTL4, ANLN, APOBEC3A, APOL3, ATF5, AXL, BATF2, BBS1, BCL3, BUB1B, C1QTNF1, C1R, C1RL, C1S, C3, C4B, CA12, CAVIN1, CCL15, CCL4, CCL5, CCL8, CD300E, CD38, CDK1, CELF4, CENPF, CEP55, CFB, CFP, CH25H, CLU, CMKLR1, CMPK2, CRISPLD2, CXCL10, CXCL11, CXCL9, DDIAS, DDIT4, DDX3Y, DHX58, DLGAP5, DUSP15, DYNLT2B, EBI3, EPOP, EPSTI1, ETV7, EXOC3L4, EXPH5, FAM111B, FAM161A, FBXO6, FCAR, FCER1A, FFAR2, GBP4, GCH1, GGTLC2, GMPR, GP1BA, GPR132, GPR35, GPR84, GPX3, GRM3, HAPLN3, HELZ2, HERC5, HERC6, HESX1, HMMR, HSH2D, ICAM1, IDO1, IFI27, IFI35, IFI44, IFI44L, IFI6, IFIH1, IFIT1, IFIT2, IFIT3, IFITM1, IFITM3, IGFBP4, IL15RA, IL27, IL32, IL4I1, IRF7, ISG15, ISG20, JUP, KITLG, KLHDC7B, KRT23, LAG3, LAMB3, LAMP3, LRG1, LRRC32, LY6E, MDK, MINAR2, MKI67, MT1H, MT1M, MVB12B, MX1, MX2, MYO1G, MYO7B, N4BP3, NCF1, NEURL3, NEXN, NFKB2, NLRP3, OAS2, OAS3, OASL, OTOF, P2RY6, PCLAF, PDE4B, PDE6G, PDGFB, PLEKHA7, PLEKHG3, PLEKHG6, PML, POU2F2, PPAN-P2RY11, PSTPIP2, PTCHD4, PTGIR, RELB, RGPD6, RGS18, RIGI, RPS4Y1, RSAD2, RUFY4, SCARF1, SECTM1, SELENOP, SEMA4A, SIGLEC1, SIPA1L1, SLC2A6, SLC9A9, SOCS1, SOCS3, SPATC1, SPTLC3, STAP1, STAT1, SYT14, TBC1D3C, TBC1D3D, TIFAB, TMEM176A, TMEM176B, TNFAIP6, TNFRSF4, TNFSF10, TNIP3, TOP2A, TRAF1, TRPM2, TUT1, UBD, USP18, VEGFA, WNT5A, XAF1, ZBP1, ZC3H12A, ZSWIM4

Column: mmc2.xlsx-Suppl_Table_10-Unnamed_3
Genes (190): ADA, ADAM8, ADM, AGRN, AIM2, ALOX15B, ANGPTL4, ANLN, APOBEC3A, APOL3, ATF5, AXL, BATF2, BBS1, BCL3, BUB1B, C1QTNF1, C1R, C1RL, C1S, C3, C4B, CA12, CAVIN1, CCL15, CCL4, CCL5, CCL8, CD300E, CD38, CDK1, CELF4, CENPF, CEP55, CFB, CFP, CH25H, CLU, CMKLR1, CMPK2, CRISPLD2, CXCL10, CXCL11, CXCL9, DDIAS, DDIT4, DDX3Y, DHX58, DLGAP5, DUSP15, DYNLT2B, EBI3, EPOP, EPSTI1, ETV7, EXOC3L4, EXPH5, FAM111B, FAM161A, FBXO6, FCAR, FCER1A, FFAR2, GBP4, GCH1, GGTLC2, GMPR, GP1BA, GPR132, GPR35, GPR84, GPX3, GRM3, HAPLN3, HELZ2, HERC5, HERC6, HESX1, HMMR, HSH2D, ICAM1, IDO1, IFI27, IFI35, IFI44, IFI44L, IFI6, IFIH1, IFIT1, IFIT2, IFIT3, IFITM1, IFITM3, IGFBP4, IL15RA, IL27, IL32, IL4I1, IRF7, ISG15, ISG20, JUP, KITLG, KLHDC7B, KRT23, LAG3, LAMB3, LAMP3, LOC102723996, LOC122513141, LRG1, LRRC32, LY6E, MDK, MINAR2, MKI67, MT1H, MT1M, MVB12B, MX1, MX2, MYO1G, MYO7B, N4BP3, NCF1, NEURL3, NEXN, NFKB2, NLRP3, OAS2, OAS3, OASL, OTOF, P2RY6, PCLAF, PDE4B, PDE6G, PDGFB, PLEKHA7, PLEKHG3, PLEKHG6, PML, POU2F2, PPAN-P2RY11, PSTPIP2, PTCHD4, PTGIR, RELB, RGPD6, RGS18, RIGI, RPS4Y1, RSAD2, RUFY4, SCARF1, SECTM1, SELENOP, SEMA4A, SIGLEC1, SIPA1L1, SLC2A6, SLC9A9, SOCS1, SOCS3, SPATC1, SPTLC3, STAP1, STAT1, SYT14, TBC1D3C, TBC1D3D, TIFAB, TMEM176A, TMEM176B, TNFAIP6, TNFRSF4, TNFSF10, TNIP3, TOP2A, TRAF1, TRPM2, TUT1, UBD, USP18, VEGFA, WNT5A, XAF1, ZBP1, ZC3H12A, ZSWIM4

Column: mmc2.xlsx-Suppl_Table_11-Supplementary_Table_11_Differentially_expressed_genes_in_HAMs_of_T2D_patients_3_days_p_i_with_M_tb
Genes (145): ACOD1, ADAMTS1, ADM, AIM2, ANGPTL4, ANKRD22, APOBEC3A, APOL3, ARPC4-TTLL3, ASCL2, BATF2, BBS1, C10orf105, C11orf96, C1QTNF1, C1R, C1S, C4B, CA12, CALHM6, CCL15, CCL20, CCL4, CCL4L2, CCL8, CD38, CFAP298-TCP10L, CFB, CFH, CMPK2, CORO7-PAM16, CP, CXCL10, CXCL11, CXCL8, CXCL9, DDX60, DHX58, EPOP, EPSTI1, EREG, ETV7, EXOC3L4, FFAR2, G0S2, GBP1, GBP4, GBP5, GCH1, GCNT4, GIMAP5, GMPR, GPR84, H2AC18, H4C14, HAPLN3, HELZ2, HERC5, HERC6, HES4, HESX1, HEY1, HSH2D, IDO1, IFI27, IFI44, IFI44L, IFI6, IFIH1, IFIT1, IFIT2, IFIT3, IFITM1, IFITM3, IL15RA, IL27, IL2RA, IL3RA, IL4I1, IRF7, ISG15, ISG20, KLHDC7B, LAG3, LAMB3, LGALS2, LRRC32, LTA, MARCKS, MAS1, MEFV, MMP1, MT1E, MT1F, MT1G, MT1H, MT1M, MT1X, MT2A, MX1, MX2, NCF1, NDP, NEURL3, NEXN, NIPAL4, NPIPA8, NT5C3A, OAS2, OAS3, OR2I1, OSM, OTOF, PDE4B, PLEKHA4, PPFIA4, PSTPIP2, PTGES, RCAN2, RHCG, RIGI, RSAD2, RTP4, SAMD9, SAMD9L, SGPP2, SIGLEC1, SLAMF7, SOCS1, SOD2, STAP1, STAT1, SYNM, TAP1, TNFAIP6, TNFRSF4, TNFSF10, TNFSF13B, TRIM39-RPP21, UBD, USP18, VAMP5, WNT5A, XAF1, ZBP1

Column: mmc2.xlsx-Suppl_Table_11-Unnamed_3
Genes (145): ACOD1, ADAMTS1, ADM, AIM2, ANGPTL4, ANKRD22, APOBEC3A, APOL3, ARPC4-TTLL3, ASCL2, BATF2, BBS1, C10orf105, C11orf96, C1QTNF1, C1R, C1S, C4B, CA12, CALHM6, CCL15, CCL20, CCL4, CCL4L2, CCL8, CD38, CFAP298-TCP10L, CFB, CFH, CMPK2, CORO7-PAM16, CP, CXCL10, CXCL11, CXCL8, CXCL9, DDX60, DHX58, EPOP, EPSTI1, EREG, ETV7, EXOC3L4, FFAR2, G0S2, GBP1, GBP4, GBP5, GCH1, GCNT4, GIMAP5, GMPR, GPR84, H4C14, HAPLN3, HELZ2, HERC5, HERC6, HES4, HESX1, HEY1, HSH2D, IDO1, IFI27, IFI44, IFI44L, IFI6, IFIH1, IFIT1, IFIT2, IFIT3, IFITM1, IFITM3, IL15RA, IL27, IL2RA, IL3RA, IL4I1, IRF7, ISG15, ISG20, KLHDC7B, LAG3, LAMB3, LGALS2, LOC102724560, LOC128125822, LRRC32, LTA, MARCKS, MAS1, MEFV, MMP1, MT1E, MT1F, MT1G, MT1H, MT1M, MT1X, MT2A, MX1, MX2, NCF1, NDP, NEURL3, NEXN, NIPAL4, NPIPA8, NT5C3A, OAS2, OAS3, OR2I1, OSM, OTOF, PDE4B, PLEKHA4, PPFIA4, PSTPIP2, PTGES, RCAN2, RHCG, RIGI, RSAD2, RTP4, SAMD9, SAMD9L, SGPP2, SIGLEC1, SLAMF7, SOCS1, STAP1, STAT1, SYNM, TAP1, TNFAIP6, TNFRSF4, TNFSF10, TNFSF13B, TRIM39-RPP21, UBD, USP18, VAMP5, WNT5A, XAF1, ZBP1

Column: mmc2.xlsx-Suppl_Table_12-Supplementary_Table_12_Genes_co-expressed_in_HAMs_of_no-T2D_controls_at_day_1_and_day_3_p_i
Genes (62): AIM2, APOBEC3A, APOL3, BATF2, C1R, C1S, CCL15, CCL4, CCL8, CH25H, CMPK2, CXCL10, CXCL11, CXCL9, DHX58, EPSTI1, ETV7, FCER1A, GBP4, GCH1, GMPR, HAPLN3, HELZ2, HERC5, HERC6, HESX1, IDO1, IFI35, IFI44, IFI44L, IFIH1, IFIT1, IFIT2, IFIT3, IFITM1, IFITM3, IL15RA, IL27, IRF7, ISG15, ISG20, MX1, MX2, NCF1, NEURL3, NEXN, OAS2, OAS3, PSTPIP2, RIGI, RSAD2, SECTM1, SELENOP, SIGLEC1, STAP1, STAT1, TNFAIP6, TNFSF10, UBD, USP18, XAF1, ZBP1

Column: mmc2.xlsx-Suppl_Table_13-Supplementary_Table_13_Genes_co-expressed_in_HAMs_of_T2D_patients_at_day_1_and_day_3_p_i
Genes (9): CCL8, CXCL10, CXCL11, CXCL9, ETV7, GBP4, GBP5, HAPLN3, IFIT1
